Paper: PMC5302213
Gene lists read by software from the paper's tables and supplementary files (Rummagene). Names were converted to human gene symbols, whatever the organism studied; row order is not kept.

Column: main.nxml--Gene
Caption: controls carried at least one loss-of-function or pathogenic variant across the MND gene panel (**Table 2**)  Variants identified across the MND gene panel, with their pathogenicity classification and frequency in cases and controlsCasesSOD1TARDBPOPTNTBK1NEK1
Genes (5): NEK1 OPTN SOD1 TARDBP TBK1
